Paper: PMC11121299
Gene lists read by software from the paper's tables and supplementary files (Rummagene). Names were converted to human gene symbols, whatever the organism studied; row order is not kept.

Column: ijms-25-05368.nxml-Table_1-Compound
Genes (8): C6, C4A, C7, C2, C5, C9, C12orf57, C3
